Paper: PMC7059836
Source: Rummagene, which extracts columns of genes from supplementary tables. Genes are given as human symbols even where the study used another organism, and not in the table's order.

Column: wellcomeopenres-4-17129.nxml--GeneSymbol
Caption: these two lists for which the alignment issues disappear when GRCh38 is used (see **Table 11**)  Autism Spectrum Disorder genes 22 and Medical Exome Kit Genes ( https://www.genomeweb.com/sequencing/emory-chop-harvard-develop-medical-exomekit-complete-coverage-5k-disease-associ) that had transcript alignment issues with GRCh37 but not with GRCh38.RefSeq release version 71. ‘ True’ indicates presence in the relevant gene list. ‘ False’ indicates absenceCDK11BIKZF1INPP5DKIF5CPOTEB3SRGAP2DPP6KCNJ18PRSS2PTPRQTAS2R45TMEM114TWIST2
Genes (13): KCNJ18, SRGAP2, POTEB3, INPP5D, TMEM114, TWIST2, PTPRQ, DPP6, PRSS2, TAS2R45, IKZF1, CDK11B, KIF5C
